Paper: PMC9907829
Gene lists read by software from the paper's tables and supplementary files (Rummagene). Names were converted to human gene symbols, whatever the organism studied; row order is not kept.

Column: ppat.1011101.s001.xlsx-HuEpi_sgRNAs-Gene; ppat.1011101.s008.xlsx-Figure5B-Figure_5B; ppat.1011101.s008.xlsx-Figure5B-Unnamed_5
Caption: data for all experiments in S8 Table. CRISPR screen data and primer information in **S1**  GuideRNA sequences for sgRNAs of the HuEpi library.(XLSX)  Click here for additional data file
Genes (833): A1CF, ABRAXAS1, ABRAXAS2, ACAT1, ACTB, ACTL6A, ACTL6B, ACTR3B, ACTR5, ACTR6, ACTR8, ADNP, AEBP2, AICDA, AIRE, AKAP1, ALKBH1, ANP32A, ANP32B, ANP32E, APBB1, APEX1, APOBEC1, APOBEC2, APOBEC3A, APOBEC3B, APOBEC3C, APOBEC3D, APOBEC3F, APOBEC3G, APOBEC3H, ARID1A, ARID1B, ARID2, ARID4A, ARID4B, ARRB1, ASF1A, ASF1B, ASH1L, ASH2L, ASXL1, ASXL3, ATAD2, ATAD2B, ATAT1, ATF2, ATF7IP, ATM, ATN1, ATR, ATRX, ATXN7, ATXN7L3, AURKA, AURKB, AURKC, BABAM1, BABAM2, BAHD1, BANP, BAP1, BARD1, BAZ1A, BAZ1B, BAZ2A, BAZ2B, BCOR, BCORL1, BMAL1, BPTF, BRCA1, BRCA2, BRCC3, BRD1, BRD2, BRD3, BRD4, BRD7, BRD8, BRD9, BRDT, BRMS1, BRMS1L, BRPF1, BRPF3, BRWD1, BRWD3, BUB1, CARM1, CBX1, CBX2, CBX3, CBX4, CBX5, CBX6, CBX7, CBX8, CDC6, CDC73, CDK1, CDK17, CDK2, CDK3, CDK5, CDK7, CDK9, CDY1, CDY1B, CDY2A, CDY2B, CDYL, CDYL2, CENPA, CENPC, CHAF1A, CHAF1B, CHD1, CHD1L, CHD2, CHD3, CHD4, CHD5, CHD6, CHD7, CHD8, CHD9, CHEK1, CHRAC1, CHTOP, CHUK, CIRSR, CIT, CLNS1A, CLOCK, CRB2, CREBBP, CSNK2A1, CTBP1, CTBP2, CTCF, CTCFL, CTR9, CUL1, CUL2, CUL3, CUL4A, CUL4B, CUL5, CXXC1, DAPK3, DAXX, DDB1, DDB2, DDX21, DDX50, DEK, DIDO1, DMAP1, DNAJC1, DNAJC2, DNMT1, DNMT3A, DNMT3B, DNMT3L, DNTTIP2, DOT1L, DPF1, DPF2, DPF3, DPPA3, DPY30, DR1, DTX3L, DZIP3, E2F6, EED, EHMT1, EHMT2, EID2, EID2B, ELP1, ELP2, ELP3, ELP4, ELP5, ELP6, ENY2, EP300, EP400, EPC1, EPC2, ERBB4, ERCC6, EXOSC1, EXOSC2, EXOSC3, EXOSC4, EXOSC5, EXOSC6, EXOSC7, EXOSC8, EXOSC9, EYA1, EYA2, EYA3, EYA4, EZH1, EZH2, FBL, FBRSL1, FOXA1, FOXO1, FOXP1, FOXP2, FOXP3, FOXP4, FXR1, FXR2, G2E3, GADD45A, GADD45B, GADD45G, GATAD1, GATAD2A, GATAD2B, GFI1, GFI1B, GLYR1, GSE1, GTF2I, GTF3C4, H1-0, H1-1, H1-10, H1-2, H1-3, H1-4, H1-5, H1-6, H1-7, H1-8, H2AB1, H2AB2, H2AB3, H2AC1, H2AC11, H2AC12, H2AC13, H2AC14, H2AC15, H2AC16, H2AC18, H2AC19, H2AC20, H2AC25, H2AC4, H2AC6, H2AC8, H2AJ, H2AX, H2AZ1, H2AZ2, H2BC1, H2BC11, H2BC12, H2BC13, H2BC14, H2BC15, H2BC17, H2BC18, H2BC21, H2BC26, H2BC3, H2BC5, H2BC9, H2BW1, H2BW2, H3-3A, H3-3B, H3-4, H3-5, H3C1, H3C10, H3C11, H3C12, H3C13, H3C2, H3C3, H3C4, H3C6, H3C7, H3C8, H4C1, H4C11, H4C12, H4C13, H4C14, H4C15, H4C16, H4C2, H4C3, H4C4, H4C5, H4C6, H4C7, H4C8, H4C9, HAT1, HBP1, HCFC1, HCFC2, HDAC1, HDAC11, HDAC2, HDAC3, HDAC4, HDAC5, HDAC6, HDAC7, HDAC8, HDAC9, HDGF, HDGFL1, HDGFL2, HDGFL3, HEATR1, HELLS, HIF1AN, HINFP, HIRA, HIRIP3, HJURP, HLCS, HLTF, HMG20A, HMG20B, HMGA1, HMGA2, HMGB1, HMGB2, HMGB3, HMGN1, HMGN2, HMGN3, HMGN4, HMGN5, HP1BP3, HR, HSPA1B, HSPBAP1, HUWE1, IKZF1, IKZF3, ING1, ING2, ING3, ING4, ING5, INO80, INO80B, INO80C, INO80D, INO80E, INTS12, JADE1, JADE2, JADE3, JAK2, JARID2, JDP2, JMJD1C, JMJD4, JMJD6, JMJD8, KANSL1, KANSL2, KANSL3, KAT2A, KAT2B, KAT5, KAT6A, KAT6B, KAT7, KAT8, KDM1A, KDM1B, KDM2A, KDM2B, KDM3A, KDM3B, KDM4A, KDM4B, KDM4C, KDM4D, KDM4E, KDM5A, KDM5B, KDM5C, KDM5D, KDM6A, KDM6B, KDM7A, KDM8, KEAP1, KMT2A, KMT2B, KMT2C, KMT2D, KMT2E, KMT5A, KMT5B, KMT5C, L3MBTL2, L3MBTL3, L3MBTL4, LAS1L, LBR, LEO1, LRWD1, MACROH2A1, MACROH2A2, MAP3K7, MAPKAPK3, MASTL, MAX, MAZ, MBD1, MBD2, MBD3, MBD4, MBD5, MBD6, MBIP, MBTD1, MCM2, MCRS1, MDC1, MEAF6, MECP2, MEN1, MGA, MLLT1, MLLT10, MLLT6, MORF4L1, MORF4L2, MOV10, MPHOSPH8, MRGBP, MSH6, MSL1, MSL2, MSL3, MST1, MTA1, MTA2, MTA3, MTF2, MYBBP1A, MYO1C, MYSM1, NAP1L1, NAP1L2, NAP1L4, NASP, NAT10, NBN, NCOA1, NCOA2, NCOA3, NCOA6, NCOR1, NCOR2, NEK6, NEK9, NFRKB, NFYB, NFYC, NIPBL, NOC2L, NPAS2, NPM1, NPM2, NSD1, NSD2, NSD3, NSL1, NUCLEOLIN, OGA, OGT, PADI1, PADI2, PADI3, PADI4, PAF1, PAK2, PARP1, PARP2, PARP3, PAXIP1, PBK, PBRM1, PCGF1, PCGF2, PCGF3, PCGF5, PCGF6, PCNA, PDP1, PELP1, PHC1, PHC2, PHC3, PHF1, PHF10, PHF11, PHF12, PHF13, PHF14, PHF19, PHF2, PHF20, PHF20L1, PHF21A, PHF21B, PHF23, PHF3, PHF5A, PHF6, PHF8, PHIP, PHRF1, PIWIL4, PKM, PKN1, POGZ, POLE3, POLR2A, POLR2D, PPARGC1A, PPM1G, PPP2CA, PPP4C, PPP4R2, PPP4R3A, PPP4R3B, PRDM1, PRDM10, PRDM11, PRDM12, PRDM13, PRDM14, PRDM15, PRDM16, PRDM2, PRDM4, PRDM5, PRDM6, PRDM7, PRDM8, PRDM9, PRKAA1, PRKAA2, PRKAB1, PRKAB2, PRKAG1, PRKAG2, PRKAG3, PRKCA, PRKCB, PRKCD, PRM1, PRM2, PRMT1, PRMT2, PRMT3, PRMT5, PRMT6, PRMT7, PRMT8, PRPF31, PRR14, PSIP1, PWWP2B, PYGO1, PYGO2, RAD51, RAD54B, RAD54L, RAD54L2, RAI1, RARA, RB1, RBBP4, RBBP5, RBBP7, RBX1, RCC1, RCOR1, RCOR3, REST, RING1, RIOX2, RLIM, RMI1, RNF168, RNF17, RNF2, RNF20, RNF40, RNF8, RPA3, RPH3A, RPL23A, RPS6KA3, RPS6KA4, RPS6KA5, RRP8, RSF1, RUVBL1, RUVBL2, SAFB, SAP130, SAP18, SAP25, SAP30, SAP30L, SATB1, SATB2, SCMH1, SCML2, SCML4, SENP1, SET, SETD1A, SETD1B, SETD2, SETD3, SETD4, SETD5, SETD6, SETD7, SETDB1, SETDB2, SETMAR, SF3B1, SF3B3, SFMBT1, SFMBT2, SFPQ, SGF29, SHPRH, SIN3A, SIN3B, SIRT1, SIRT2, SIRT3, SIRT4, SIRT5, SIRT6, SIRT7, SKP1, SLF1, SMARCA1, SMARCA2, SMARCA4, SMARCA5, SMARCAD1, SMARCAL1, SMARCB1, SMARCC1, SMARCC2, SMARCD1, SMARCD2, SMARCD3, SMARCE1, SMN1, SMN2, SMNDC1, SMYD1, SMYD2, SMYD3, SMYD4, SMYD5, SNAI2, SND1, SP1, SP100, SP110, SP140, SP140L, SPEN, SPOP, SRCAP, SRSF1, SRSF3, SS18L1, SS18L2, SSRP1, STK31, STK4, SUDS3, SUPT16H, SUPT3H, SUPT6H, SUPT7L, SUV39H1, SUV39H2, SUZ12, SYNCRIP, TADA1, TADA2A, TADA2B, TADA3, TAF1, TAF10, TAF12, TAF1L, TAF2, TAF3, TAF4, TAF5, TAF5L, TAF6, TAF6L, TAF7, TAF8, TAF9, TAF9B, TBL1XR1, TCF19, TCF20, TDG, TDRD1, TDRD10, TDRD12, TDRD3, TDRD5, TDRD6, TDRD7, TDRD9, TDRKH, TET1, TET2, TET3, TEX10, TFDP1, TFPT, TLE1, TLE2, TLE4, TLK1, TLK2, TNP1, TNP2, TONSL, TOP2A, TOP2B, TP53, TP53BP1, TRIM24, TRIM27, TRIM28, TRIM33, TRRAP, TTF2, TTK, TYW5, UBE2A, UBE2B, UBE2D1, UBE2D3, UBE2E1, UBE2H, UBE2N, UBE2T, UBN1, UBR2, UBR5, UBR7, UCHL5, UHRF2, UIMC1, USP11, USP12, USP15, USP16, USP17L2, USP21, USP22, USP3, USP36, USP44, USP46, USP49, USP7, UTY, VDR, VPS72, VRK1, WAC, WDR5, WDR77, WDR82, WSB2, YAF2, YEATS2, YEATS4, YWHAB, YWHAE, YWHAZ, YY1, ZBTB16, ZBTB33, ZBTB7C, ZCWPW1, ZCWPW2, ZFP57, ZHX1, ZMYM2, ZMYM3, ZMYND11, ZMYND8, ZNF217, ZNF532, ZNF541, ZNF592, ZNF687, ZNF711, ZNHIT1, ZRANB3, ZZZ3

Column: ppat.1011101.s007.xlsx-ValidationGuides-Gene_targeted
Caption: Table. CRISPR screen data and primer information in S1, S2, S3, S5, S6 and **S7**  Primers sequences, sgRNA sequences, and next-generation sequencing barcodes.(XLSX)  Click here for additional data file
Genes (11): ACTL6A, CUL3, DMAP1, DNMT1, ING3, KAT5, NFKBIA, SRCAP, TAF5, VPS72, YEATS4

Column: ppat.1011101.s004.docx-0-Gene_Name
Caption: **S4 Table**  Literature analysis of top hit genes from the Latency HIV-CRISPR screen (listed in Fig 3B) to examine known functions of each gene in the context of HIV-1 latency. Includes supplemental references.(DOCX)  Click here for additional data file
Genes (29): ACTL6A, ARID1A, AURKB, CDYL, CTCF, CUL3, DMAP1, DNMT1, DPY30, EXOSC2, EXOSC4, EXOSC9, ING3, INTS12, KAT5, KAT8, KMT2D, MBD2, MCM2, MSL2, NSL1, RNF20, SRCAP, SUZ12, TAF12, TAF5, VPS72, YEATS4, ZNHIT1

Column: ppat.1011101.s008.xlsx-Figure4A-Figure_4A
Caption: **S8 Table**  Spreadsheet containing the underlying numerical data for appropriate figure panels.(XLSX)  Click here for additional data file
Genes (10): ACTL6A, CUL3, DMAP1, DNMT1, KAT5, NFKBIA, SRCAP, TAF5, VPS72, YEATS4
